Paper: PMC11780575
Source: Rummagene, which extracts columns of genes from supplementary tables. Genes are given as human symbols even where the study used another organism, and not in the table's order.

Column: ac4c04134_si_001.pdf-0-S3
Genes (11): RPS18, RPS27, RPS26, RPS17, RPS13, RPS24, RPS5, RPS28, RPS16, RPS15, RPS25
